Source: Rummagene, which extracts columns of genes from supplementary tables. Genes are given as human symbols even where the study used another organism, and not in the table's order.

Genes (189): ABCB1, CLK1, UBE2A, CSRNP3, SUV39H1, MAN2A2, UBE2QL1, ELAPOR2, GOLGA6L4, ZNF606, SOX3, TBC1D3C, SHPRH, SIGLEC6, HEATR5A, FIGN, ABHD2, BMP7, CSTF2, FANK1, PRRT3, ICOSLG, CHD2, IL13RA1, GPX8, BRWD1, MPPED2, OBSCN, MRO, CENPF, HOXB6, C1GALT1, FHIP1A, AZIN2, PHACTR1, ZNF83, OSBPL6, SIDT1, RPRM, EOLA2, AHI1, NBEAL1, TBC1D32, SLC25A14, LMO4, ZNF808, F13A1, BLZF1, ZNF37A, RBM26, SLC13A3, PMP22, WWP1, EFEMP1, ZNF555, DNAJC3, PCDHB4, UBE2W, MTURN, RSBN1L, GPR27, ZNF518A, HBS1L, POPDC3, OR4A15, PSD3, SESN3, CMYA5, PDHA1, ZNF254, TRMT2B, DENND11, HLA-DPB1, ATRIP, RAX, TXNDC16, PRIMA1, BBS9, SP100, KMT2E, PIK3CD, AIFM1, TTC33, SLC9A4, NRBP2, RAP2C, NHLRC3, ZNF503, PIBF1, ISG15, SIRPB2, RHOQ, OR2L2, SYT10, PCDHB9, ZNF226, ULBP1, ZSCAN30, TRIT1, GATA4, ZNF585B, TIMM8A, C20orf144, RBM43, SLC25A5, ALDH3B2, ZNF320, RTL8A, SESTD1, GOLPH3L, SLC35A2, ZNF284, YTHDF3, ADAM19, ANXA11, TMEM243, SMG1, ASCL1, ZNF600, HMGB2, RHOBTB3, ZNF684, ENOX2, ZDHHC12, LRP1, ANKRD42, C6orf132, GOLGA6L10, OBI1, SYN1, ATF7IP2, TMEM31, CCDC144A, EMCN, SIRPB1, SFTPD, VCPIP1, BRIP1, RTL8B, CEP95, ZFC3H1, GDPD1, NPIPB5, FNDC3A, ZNF248, FOXO3, MTUS1, IFT25, IDS, ATF2, PIKFYVE, CHST1, CRY2, STAU2, LRRCC1, POTEM, SPATA6, ZNF701, KLHL24, ALS2, TGDS, GAS2L2, FNTA, LRRFIP1, DCX, GCC2, ZNF827, MEIS1, GOLGA8R, PCID2, DYNC2H1, IFI6, SLC9A7, NIPAL3, PDE4D, ZNF383, GRIA2, NXNL2, SENP7, MUCL1, GPR37L1, SERPINA3, IRF9, LIF, PLCXD1, CAPN12, FMN2, ZBTB1, GOLGA8M
Column: oncotarget-08-91990-s002.xlsx-Sheet1-Unnamed_0
Caption: 192 differentially expressed genes (DEGs) were probably related to Dox chemoresistance (Figure 3B and **Supplementary Table 1**)

Paper: PMC5696158
